Paper: PMC11237947
Source: Rummagene, which extracts columns of genes from supplementary tables. Genes are given as human symbols even where the study used another organism, and not in the table's order.

Column: main.nxml-Table_1-Genotype
Genes (7): BAG6, C6orf47, CLIC1, GPANK1, MSH5, PRB3, WHR1
